Paper: PMC7647984 (part 5 of 6)
Gene lists read by software from the paper's tables and supplementary files (Rummagene). Names were converted to human gene symbols, whatever the organism studied; row order is not kept.

Column: 13238_2020_740_MOESM2_ESM.xlsx-Spleen-Gene
Caption: Supplementary material 2 (XLSX 1913 kb)
Genes (461): LGALS4 RSRP1 C11orf42 STAG3 GRIN1 CYP2B6 CCL19 KLB TIMP4 EBF2 MICALL2 SULT1E1 GRIA2 DMGDH DYNLT2 ADM SERPINI2 CA6 MYOC FAAH CASQ1 SLC23A3 SRPX PLCH1 NNAT TMEM89 PIDD1 TNNC2 GNRH1 ALB CPT1B OBP2B HOXA7 COL20A1 SLCO1A2 ADAD2 TTC36 MPP4 TMEM52 SPATA22 CCER2 FCRL2 RSPO3 PLPPR3 SPAG8 CIDEA IBSP LIPC ERVFRD-1 ST18 USP50 DISP3 VWA3B OTOF GPER1 MLPH CCDC159 PLG PGCKA1 KCNAB3 TGM4 ATP1A4 AOC2 CEL BEGAIN C1QTNF12 TBX6 WDR97 JPH3 TNNI1 CHAD HOXB8 GTSF1 LRRC36 LKAAEAR1 H2BC14 PALMD NALCN LCN12 DRC11L ADCYAP1 ITIH2 PLD6 NR4A1 KLKB1 MT1F HCN2 RCVRN RFLNA UPK3A RTP1 ADM5 TLL2 PTPRZ1 IRX3 HTR5A PSD2 HOXA6 SCN7A CCN1 INSL3 NOXA1 NIPAL1 TEX12 HIF3A SLC9A3 DLK2 PAEP VWA3A C1orf56 SDC1 MASP1 SRMS SHISA3 SDS PRSS21 GABRE TAC3 BNIPL SLITRK2 OR4E2 LBX2 AMH ESPN GNG8 ENTPD2 ELAPOR1 DNASE1L2 LCAT B3GNT4 TNF FAAH2 SEC14L5 TXNDC8 DQX1 RNF32 HSPH1 B4GALNT3 CCDC17 SEZ6 FMO3 CAPN9 SLC10A6 DDN CDK3 GFRAL WNT10B HOXC9 DKK1 ALDOB GIPR SP7 PLPPR4 CXCL2 AQP11 CEMIP C4orf36 THEM5 EFCAB5 CCL20 CATSPERQ TRIM66 FGF10 TPSD1 IL20RB H2AC14 GNG4 CRABP2 ADGRF3 CALB1 CELSR3 SFTPB MIOX TREM2 FRMD3 MGAT5B TMPRSS6 KRT20 PLEKHS1 WDR49 RILP TTK ADGRF4 IDO2 HRC TTC9 OR2B11 HOXC6 GNB3 SYT14 H2AC8 NPFF ARHGDIG STK32A CTRL INHA NCAM2 ETV3L SIX2 MRAP2 KRABD1 ABCC6 NLGN2 BRSK2 MEOX1 MS4A2 CCL8 RPS6KL1 WNK3 AZGP1 DPT PENK TMEM233 CYP2E1 SLC6A1 BMAL2 CIMAP1A SCUBE1 NKD2 GLI1 SHD GCGR EBF3 KCNQ3 TRPM6 SPMIP8 OSR2 L3MBTL1 IHH ZYG11A ASAH2 KCNS1 TF ADARB2 BAIAP2L2 F12 PATL2 TPPP3 NRBP2 OTOS KRT85 C5 NOVA1 HOXD3 CRB1 PFKFB1 CXCL1 RHBDL1 PLEKHA7 ROBO3 KCND1 SPACDR C20orf96 NRK RBP4 AP3B2 NTN3 AJM1 LY6K PDE6C HSF4 HOXD10 APOB AIPL1 NR5A2 MYCBPAP PYY PLCXD3 RGS4 CEACAM20 CELA1 SLC13A3 AANAT TEX22 ZSCAN10 SLCO1C1 FRMD1 CCDC188 HES4 CFAP73 TECRL TMEM82 TBX1 PCK1 CA14 SHISA8 PPEF1 FOS OVOL3 ANO9 ABCA9 SLC4A9 GHRL SPACA6 MSGN1 SYTL5 MTMR7 OPRL1 NUTM1 TOGARAM2 ARMH1 DMKN LPIN3 PLA2G2F UBQLNL FAM184A SLC12A1 GUCY2D ADIPOQ ANKRD55 F7 SCAND3 FXYD6 BAAT VAMP1 SERPINB7 EDA2R GCK TCIM TBX20 PLIN1 DPEP1 REM2 CCL17 CRYGS PLEKHG4 SLC12A5 DNAH17 AQP4 XKR9 CYP2J2 PDK4 PCSK4 SLC38A4 CORO6 GNAT3 CFAP46 CHL1 CATSPERG LRTM2 FOXC1 PTCH2 RNF212 GALNT15 MROH2B LAMA1 GPIHBP1 ZNF804B TSTD1 C19orf84 RHOXF1 SELE LEPR BTN1A1 LDHD PDE6B SBSPON P2RX2 TCF15 PLCH2 LIPM FST IL6 OSTN CCDC175 SLC6A7 ACVR1C ENPP7 SLC16A8 ITPRID1 ENPP3 APOA2 SPON2 BHMT SLC25A18 TMEM145 ADAM11 EXPH5 SFRP1 GDPD3 CA12 JCHAIN GALNT9 MEIG1 RGS11 COL6A6 GRIK2 SLC7A9 RAP1GAP TBX18 VWCE ERMAP HSF2BP MMRN1 TAGLN3 GABRD IZUMO1 TH TNFRSF25 PLIN5 ESR2 SLC25A41 CDH19 FAM9B CHRNA10 GLYAT CCDC183 GALNT16 GPR17 PIK3R6 KANK4 TMEM178A SLC26A7 PDIA2 FCRL4 FGF22 RSPH4A FDCSP ADGRD2 SSTR2 ADGRB1 ZDHHC19 CPNE9 MAP3K6 EPHA5 SLC23A1 CPLX3 TSPOAP1 NIPAL2 OPCML ARTN PDE4C PTPRU APOBEC3A TRPM5 CYP46A1 NOTCH4 SOX15 CFAP90 BMP7 TNNT2 APOA1 ANO8 ABCC8 WNK4 AGER IL17F CAPS2 KLC3 LRRN4CL CRISPLD1 TBX10 UNC45B PLS1 VEGFD MEOX2 ANKRD24 CAPN11 GPT SLC25A34 EVPL

Column: 13238_2020_740_MOESM2_ESM.xlsx-Small_intestine-Gene_Symbol
Caption: Supplementary material 2 (XLSX 1913 kb)
Genes (137): SHH HTR1E VSIG1 LIPM LTK SLC30A2 C11orf65 KIRREL2 PTPRN GNG4 CHI3L1 VSX1 DYNC1I1 LIPJ KANK4 SERPINB7 SLC16A1 TMEM132D SERPINB5 ABCC8 PALD1 TFF1 KCNJ16 ARHGDIG CHST13 KCNG3 PPY MYEOV S100P MLPH CBARP MCHR2 SPMAP2 SPTSSB EPN3 SLC16A12 FGF12 HLA-DQA1 AHSP LRRC4 TOGARAM2 GALNT13 DNAI1 NPTXR FOLH1 CFAP73 ALDH3A1 PENK CHRNA10 DNAH2 DNAJB1 TYRO3 VSIG2 HTR5A NPW COL4A6 RNF212B PDIA2 HSPH1 IRX2 BEND3 ART3 AMH MCIDAS TXLNB B3GNT6 GTSF1 PPP1R17 MOB3A APLP1 WSCD2 ARX LY6K FGF21 KRT4 SPHKAP CDH18 GAREM2 TRNP1 GCK MAL ATP8B3 CNMD ITIH4 CLDN18 CNPY1 CDH1 BCAN KCNK16 NKX6-1 SERPINB13 ASCL1 LIPF SLC6A17 ASB9 ATP4A PAX6 CPA6 NRG4 TMEM233 FFAR1 ATP4B SLC30A8 SLC35F1 CFAP46 NRCAM HIF3A PAEP TLN2 RBM44 PCSK2 AIPL1 CSN3 SPATA22 PALM3 TRIM66 SLC9A4 GRPR DCC CLIC3 PTF1A TMEM151A BHMT TH NOL4 CTSE CHST9 GLRA2 PACRG CAMK1G SYT9 SHISA8 KCNH7 RBPJL VSNL1 WDR49 CIMAP2

Column: 13238_2020_740_MOESM2_ESM.xlsx-Small_intestine-Gene
Caption: Supplementary material 2 (XLSX 1913 kb)
Genes (134): PCSK2 MYEOV CNPY1 SERPINB5 CIMAP2 TLN2 ATP4A TMEM132D SLC16A12 C11orf65 TFF1 CAMK1G MAL CPA6 PTF1A IRX2 EPN3 CHRNA10 ASCL1 FOLH1 HTR1E DYNC1I1 GLRA2 NOL4 MCIDAS CTSE RBM44 AMH PALD1 VSIG2 AHSP RBPJL TXLNB GNG4 SPMAP2 SYT9 NPTXR MCHR2 CDH1 TRIM66 KCNJ16 TRNP1 SLC30A8 CFAP46 WSCD2 NRG4 DNAI1 ASB9 CDH18 CNMD LTK MLPH DCC ARX WDR49 GAREM2 TYRO3 SHH B3GNT6 ARHGDIG SPHKAP SPATA22 PDIA2 LY6K APLP1 SLC9A4 SLC16A1 CSN3 LIPJ SLC30A2 PAEP PACRG MOB3A SLC6A17 HTR5A TH CLIC3 GCK CHST9 KCNH7 SHISA8 FGF12 BCAN PPY GALNT13 PTPRN SLC35F1 CFAP73 LRRC4 HIF3A LIPM ALDH3A1 BHMT SPTSSB ABCC8 PAX6 CLDN18 VSX1 S100P NKX6-1 NRCAM KIRREL2 BEND3 TMEM233 FGF21 KCNG3 PENK NPW TOGARAM2 PSCA COL4A6 GRPR AIPL1 TMEM151A KANK4 KCNK16 RNF212B LIPF PPP1R17 HSPH1 VSIG1 ITIH4 ATP8B3 GTSF1 CHST13 SERPINB7 ATP4B SERPINB13 FFAR1 VSNL1 ART3 CBARP KRT4 CHI3L1

Column: 13238_2020_740_MOESM2_ESM.xlsx-Lung-Gene_Symbol
Caption: Supplementary material 2 (XLSX 1913 kb)
Genes (941): FFAR4 GJB2 ITPRIPL2 CD244 ENAH SOD2 GPIHBP1 CDK6 RTP4 THSD7A FFAR2 ATP10D PDGFRA TRIM6 PLEK MMP12 NPFFR1 DGKH CLEC4D KRT80 SH3PXD2A ETNK1 THEMIS GPR15 GPR107 CHAD ERC1 IKZF2 VPS13D ASXL2 SLC7A11 PKD2L1 PTGER3 MSR1 FCAR CLEC7A PDE3A CTSE EDA2R CCN5 SKAP2 TRIM52 SHISAL1 CMTM1 SORCS3 SFMBT2 ZNF229 CDC42SE1 ANKRD2 TMPRSS3 MYBL1 RFX8 PRKAR2B SLC6A4 ANTXR2 LAX1 FGF10 SLAMF8 EPHA3 SLC1A2 P2RY12 RRM2 PRNP LILRB4 FCHO2 ENTPD1 PPARG WNT6 HSPH1 TREML4 IMPG2 DIP2B CACNA1E PDK4 CLEC12B TMEM154 SMIM2 RNF182 RNF144A GDPD2 CASP10 PREX2 ITPR2 CELF4 CRACR2A HLA-DRA ZNF665 DYNLT2 S100A8 ANKRD52 ZCWPW1 GPATCH2L EGLN3 GSDMA CLMP MS4A2 P2RX2 RGS5 CD38 CXCR1 MMP8 OPN1LW PHACTR2 SERPINB10 SSUH2 EYS CREB3L2 TLR10 AIPL1 SAMHD1 GPR25 BAZ2A ZNF483 NEFL NLGN4Y ZYG11B SLFN11 MAGI2 KIF1B DOK3 PLSCR1 DNASE2B CD3G PLAAT2 PKLR OAS2 ANXA10 MCEMP1 THEM5 DCAF7 SYT13 NRIP3 GNB4 GPR63 GPX3 IFIT1 C1QL3 RAD54L2 ATP11B TTC28 TLR4 ADAMDEC1 RYR3 PTBP3 UBQLN1 SLC25A51 CD68 AGPS PDPR PLEKHM3 SAMD9 COL25A1 AMOTL1 PLAAT1 ZBTB20 ECM1 HTR7 CDH18 CDV3 ZNF736 BMPR2 RC3H1 TTK NTRK2 WDR76 CLASP1 KMT2D OXTR CLEC4E IGDCC4 DTX3L LY86 CMPK2 JCAD DMXL2 CCDC188 BHMT KRT28 ATL3 ITGA4 SIGLEC11 MCM5 CLEC5A HIPK2 ZNF546 MOB3A CYP4X1 KRT27 TLR1 SH3TC2 LYZ SNX10 SIRPA DDI2 PARP14 GTSF1 KLF7 LPXN LCP1 BRWD3 TNRC6A KIRREL2 DDX60 SLFN12L LIX1L TNFSF8 FAM117B PHOSPHO1 LRTM3 TRPM8 CLEC6A KDM5A CENPE ALDH1A3 CD48 SASH3 MPHOSPH9 STX1B SGTB GXYLT1 KLHL6 XYLT1 TICAM2 NOD2 TNFSF14 APOL6 GNG2 SMPD3 JAK3 ADM2 MMRN1 CRYBG3 SIGLEC15 ZNF805 EEF2K IGF1R GPR35 ERMAP RNF213 CD84 PANX3 GATAD2B PTPRB HERC5 VNN2 MGAM LONRF3 MBP BARX2 CD28 CACNA1B DCAF12L2 CD300LD SIDT1 INPP4B SULT1B1 STAT1 SEC14L5 FCMR CSTA FAM217B ANPEP PREX1 NLRC3 BOD1L1 USP37 ATRN NPR3 PPP1R12A NFAM1 CALHM6 CADPS NTRK3 IQGAP2 IRAK2 COL17A1 CXCL10 TMEM236 ADAMTSL5 SLAMF7 TREM1 TSHZ2 PPY BCL11B NFE2 CAMK4 STAG3 H2BC21 AQP9 SPATA22 CAPN11 IPCEF1 C18orf54 SDK2 SLCO2A1 NRXN3 CDH10 CSF2RB FCER1G BPI RIMS4 VWA8 SEMA6B CCR4 SAMD8 CD101 RNF24 LAMA1 PAG1 TCN1 ZDHHC22 SVEP1 RBP4 KLHL11 SMPDL3A ZNF415 GREB1L DOCK10 SBF2 SLC37A2 PHC3 TLR8 PLPP4 ZNF169 PRKCB UBQLNL TNFSF13B TNFSF15 C11orf42 ADGRL3 KRT12 CD83 CCL18 MX1 SLC1A5 ASXL3 BMP6 SLF2 CD300LF CACUL1 KCNA3 HEATR1 SPEN AKT3 ABLIM1 BTN3A2 CD93 ITGB8 LDB2 PLEKHH2 NCKAP1L AKAP11 PLD6 IFI44 TEK EMB CD163 ZFYVE26 IL1A ARHGAP26 DOK2 CD200R1L OR52H1 PLXDC2 GPR174 SLC16A10 LRP8 FYB1 KIAA1549L NIPA1 LNPEP NHSL2 ELK4 RIOK3 B2M TAOK1 S100A5 BAZ1A SNX22 LCP2 LRRN4 HMMR TERT OASL ADA2 MTDH PSD3 PLA2G2A LPGAT1 PLEKHA8 GRB2 CRISP3 KIAA0040 ZNF260 CXCL11 MTMR7 P2RY13 SLFN12 TRIM66 MPO INHBA BHLHE41 ANK2 CEP85L ATP8A2 CHL1 CD300A TULP4 TREML2 PRLR SUCNR1 CREB5 ADAM18 TMX4 HIP1 ASAP1 GPD1 HDAC9 PLA2G2D TAF4B RNGTT RNF150 PLA2G2F PTPRJ GLDN KCNG4 PLAAT4 UHMK1 FSIP2 ELOVL6 FCGR2A FGL2 TMOD2 ROCK1 NCF2 SLC35F1 EPSTI1 SERPINB9 EIF2AK2 TRANK1 CERS6 IKZF1 AFF3 CCNB3 FAM111A CTSS PLAG1 PLA2G7 LGR5 MPEG1 ITGAD PGM2L1 ABCG1 MINDY2 SETD1B ELAVL3 VGLL3 F8 SLC25A47 KYNU MKI67 KDM7A CHI3L1 SIRPB2 TEX50 IL7R LPP SSH1 PAX5 OR4S2 ITIH6 UBE2L6 RMI2 CHP2 ZBTB6 ZNF770 LRRC55 RSKR FRRS1 CD86 CEACAM8 PRICKLE2 DOCK4 SERTM2 ZNF100 CR1 TMEM150B ZC3HAV1 CD109 TMPPE ERAP2 FRMPD3 RPL39L VSIG4 TMTC1 PROX1 SORL1 KCNS1 ENTPD7 KLHDC8B SACS LYPD5 NAV3 NLRC4 GVQW3 PYGO1 C13orf46 CD80 PURB XAF1 FGF2 LAIR1 PTGS2 ZNFX1 ADAR LIPM GRK3 AFG2A RAP1GAP2 HSPA6 FAM9C GATA4 PIK3C2A MS4A15 TRHDE EFHD1 LDLRAD3 C6 MRC1 S1PR1 OSM SLFN5 GRPR TMEM181 IL17REL TRIM14 MARF1 CHIT1 PTPRO ITLN1 MADCAM1 IFIT3 CREB1 ABHD5 F5 OLIG2 TDRD5 INSYN2B CEP128 IRAK3 MED28 SECTM1 SIGLEC1 SYNE3 RBM12B CD177 GRM1 SYT8 PLA2G4C PRR16 HEPHL1 RLBP1 TLR2 LEPR CGAS SERPINE1 GRAP2 DOCK2 BNC1 CD5 SLAMF9 FBXO41 ANP32E DENND5B SLCO2B1 HRH1 H2AC6 GMCL1 TYMP GNAT2 C4orf50 PAQR5 CCL24 DAPP1 PTPN14 OXER1 PNPLA3 ZNF33B CRYM EDA CYP4F22 E2F2 SLC16A8 SLC7A7 ZMAT3 OLAH MX2 CPA4 AKAP12 RSAD2 IDO1 DIAPH2 PRG3 TYMS FBXO39 ADAMTSL4 IL1RAP DDX60L CLRN2 MYCBP2 TTC36 ITGAM DHDH CYP27B1 PHIP PTGDR2 OSMR CD300LB BAIAP2L2 SLC4A1 LIFR EDN1 AAK1 IL5RA TASL ZFC3H1 RLIM CALCRL SPTLC2 GRIN2C CR2 KIAA1671 DISC1 ZBTB34 DUSP26 TNKS SLC8A1 MYO5A LY96 LCOR ZBTB33 HSPA2 CDH7 PAQR9 TEKT5 MCC MMP25 TNNI2 NLRP12 IFIT2 PTPRC AR PEG10 PRTN3 CLOCK GLP1R KLF12 FGD4 GPR82 SGK3 PITPNC1 HERC6 MNDA NLRP6 AIF1L CLSPN FBXO45 ZNF704 GPNMB RALGPS2 DNAJB14 BEST1 ABCC9 PGAP4 REL DDX21 STK31 NUFIP2 MS4A3 P2RX7 MUSK CENPI USH1C ZNF24 CEP295NL KBTBD6 ZNF460 AP3B2 TBX18 CD40LG CD36 CA5B LRP4 PKHD1L1 TCHH FPR2 CCDC175 ARL15 ST8SIA6 C11orf65 KNTC1 CLEC12A PSTPIP2 LDHAL6A KCNE3 NCEH1 SELPLG PLAC8 JCHAIN SLC47A1 EFCAB5 PATL2 H2BC18 NHS CYSLTR1 CCR5 STRN SLC30A4 LIN52 KNL1 ALPK3 CASP5 IL33R TCF23 ZNF878 APLNR BRIP1 ADGRE1 UBASH3B PSAP FOS CYBB UBXN7 H2BC17 FCRL2 NIPAL2 RD3 SYTL3 CCL8 LBX2 MAG TFEC PLSCR5 CDC20B TRIM10 HLA-DQA1 HELZ ABCC3 MMP16 SCIMP RORA GPR84 ACOD1 SLC39A2 SCD RTL5 TRIM56 STAT5B DENND1B ATPSCKMT HCK ATP10A ARB2A RELT IKZF3 TTC39B XPNPEP2 NECAB1 TENT4B SLC6A6 CSF3R LGALS4 KCNJ2 CBLN4 COX6A2 NEURL3 PGBD5 TMED8 HECA PYGL CEBPE CDSN DCLK1 SIGLEC10 GRIK1 IFI6 LYST SCN8A H2BC3 TRAT1 PRTG CD209 NFIB KIF14 ADAM10 C1QTNF12 CYSLTR2 GID4 OTOG CCL7 HUS1 IFI44L RYR1 INO80D LAT2 RIGI TNFRSF13C IPO7 IL9R IGSF6 FOLR2 FAT3 LTF BIRC3 OLR1 SMC2 ENTPD8 GOLGA7B DHX58 UNC5C VDR TM7SF3 OLFM4 CYP2E1 POU2F1 PTAFR TMEM170B ATP6V0D2 NPTX2 TNFAIP6 PAK3 ATP8B4 SETBP1 E2F8 CYP3A5 ITGAX DNAJB1 PDE3B HLA-DRB1 RAB39A KLF8 CYP27A1 CYP1B1 CNOT6L GALNT2 PVR ADAMTS5 IL20RB APOBEC3A RARRES1 ADRA1A ZNF81 GLIS3 MIB1 STX17 TRAM2 DSTYK ATP1B2 CBL SP7 OAS3 SEPTIN6 PTAR1 SESN3 TREML1 GPR55 CTSG VCPIP1 PLA2G4D RCBTB2 PAEP LHFPL1 CASP12 ATXN1L ARHGAP30 NRIP1 KCNAB2 ERCC4 CA6 PANX1 SEMA3G GBP1 EMILIN2 PPP1R36 ADAMTS6 CLEC4A CCL13 DRC11L PRG4 ADARB1 F13A1 IL2RA ISG15 LIPA EGR2 PRR11 RAB30 ANTXR1 SLC23A1 CLDND2 KAT6A LRRC14B OPHN1 ALPK2 ITGA1 ALOX5AP RAB44 CXCL8 FMNL2 ZBTB41 ALOX5 PCARE HEXB MAL NXF3 CD274 SNX27 NFAT5 IL17RD TRPM2 B3GNT5 ACVR1C RC3H2 GM2A MDN1 DCC GAS7 MMP9 MAN1A2 HELB PAIP2B FANCB SHCBP1 CTSB ADTRP CXCL13 FER1L6 TAPBP SELL MFSD2B FUT1

Column: 13238_2020_740_MOESM2_ESM.xlsx-Lung-Gene
Caption: Supplementary material 2 (XLSX 1913 kb)
Genes (923): CLEC12B MYO5A THEM5 SH3TC2 SDK2 MAL IL17RD PLA2G4C ANTXR1 UBQLNL IL1A CCN5 ZFC3H1 RD3 ZMAT3 SESN3 ANKRD2 SAMHD1 EFHD1 PTPRB CCR4 C1QTNF12 SLCO2A1 CACNA1E MMP16 VNN2 DCC ANPEP TTC28 TNFSF14 SMPDL3A FANCB CD300LD CYP1B1 TRAT1 CXCL8 ADRA1A MRC1 ZNF704 NLRP6 ZNF260 SLC8A1 CLEC5A TRHDE GATA4 TMEM170B AIF1L SGK3 ERC1 FAM9C GSDMA TMOD2 MMP25 TYMP TNFRSF13C SULT1B1 ZBTB41 HELZ SAMD9 LPGAT1 BPI ANKRD52 DNAJB14 F13A1 AKT3 HELB TNNI2 ZFYVE26 CTSG ZNF229 SLC4A1 SLC30A4 CD300LB IL1RAP SSH1 ITGAD PURB LONRF3 ELK4 CCNB3 CLEC12A ECM1 MMP8 E2F8 SUCNR1 F5 KRT27 CELF4 PRG3 CDH10 PAX5 MMP9 C4orf36 SLC6A6 LAX1 GALNT2 ITGA1 SLC25A47 ANTXR2 PDE3B HEXB ZBTB34 TAF4B OTOG CHAD GPR174 H2AC6 ITIH6 LYST SGTB TENT4B PTBP3 SLFN12 E2F2 MCEMP1 EGR2 RYR3 CASP5 LDLRAD3 CLRN2 STX1B FOS CYSLTR2 FFAR2 WNT6 RMI2 SLC35F1 HMMR GRIK1 MPHOSPH9 CYP4F22 MOB3A ABCG1 SETD1B GMCL1 LCOR KCNA3 CD36 CHI3L1 CA5B IKZF1 RIGI DDX21 MYCBP2 POU2F1 CD80 GPATCH2L PLAAT1 OXTR RLBP1 GREB1L APOBEC3A CDH18 DCAF12L2 TMTC1 THSD7A ADTRP HDAC9 PTPRO PHC3 EDN1 CEP295NL CACUL1 CPA4 ENTPD7 NFE2 FBXO39 PLAAT2 FGF10 CYP2E1 PGBD5 HERC6 PREX1 KLHL11 TICAM2 SCD MED28 MGAM IGDCC4 DISC1 VCPIP1 ATXN1L CLSPN CXCL11 STK31 PRG4 SIGLEC1 KLHL6 MNDA ITGAX PDK4 RGS5 PHIP SLC47A1 RNGTT CRYBG3 IL2RA FER1L6 RAB39A CD84 ALPK3 CD300A ERMAP TMEM150B TRIM56 KLF8 GPNMB PLA2G4D C4orf50 SNX22 MARF1 KDM7A PKD2L1 CLOCK PTGDR2 L3MBTL1 HSPA8 EIF2AK2 OAS3 SYT13 NEURL3 BCL11B LHFPL1 CREB3L2 GLIS3 ASXL3 EPSTI1 DMXL2 AKAP12 CNOT6L SPEN KLF12 DOCK2 CYP27B1 KCNE3 ASAP1 UBASH3B CD101 ALPK2 PAQR5 XPNPEP2 SLC1A2 VWA8 ALOX5 BAIAP2L2 TAPBP TTC36 KIF1B ITGB8 TEX50 PSD3 GRM1 SLC25A51 CD200R1L S100A5 MIB1 SCIMP REL AGPS DENND5B DYNLT2 GXYLT1 STAG3 F8 KRT12 TFEC GPIHBP1 NECAB1 MCM5 SAMD8 TMEM181 MINDY2 SLC1A5 RNF182 IGF1R XYLT1 CHIT1 USH1C LRP8 FCER1G CALCRL ATP8A2 RYR1 OLFM4 LILRA2 LIX1L HSPA2 RNF213 MCC CEP85L PLPP4 FAT3 C18orf54 CEP128 DOCK10 ZYG11B ADAM18 APLNR TRIM10 CMTM1 GPR55 MMP12 SLFN12L FSIP2 PDE4C CYP4X1 CDH7 DHX58 GNAT2 RAP1GAP2 LYZ IFI44L FRRS1 SLC7A11 SMPD3 MMRN1 RAB44 RC3H2 IFIT3 DNASE2B PVR CENPE ADGRE1 RBP4 NFIB SEMA6B ZDHHC22 THEMIS CD38 BMPR2 P2RY13 TMEM236 FCRL2 BEST1 HTR7 OLR1 LAMA1 SNX27 ZC3HAV1 PKLR DOCK4 LPP RTL5 CALHM6 ZCWPW1 RORA MS4A4E ACVR1C IRAK2 PLAG1 CXCL13 SIGLEC11 PTPN14 MS4A15 GPD1 PALM2AKAP2 CLEC4A PRG2 SYNE3 ATP10A IL7R TREML2 SSUH2 PRTN3 TLR2 EPHA3 KRT28 ITLN1 RSAD2 EMB LIFR SLF2 C11orf65 AP3B2 TBX18 ADA2 ANP32E ABHD5 BTN3A2 MBP CA6 ZNF460 GPR15 GPR25 GOLGA7B NXF3 TCN1 LGALS4 TLR1 PTGER3 H4C5 AFG2A PLA2G2D LEPR ZNF81 ADAMDEC1 ZNF770 UBQLN1 CRYM GPR82 LPXN FMNL2 FOLR2 ZNF878 PRR11 CYP27A1 ADAMTSL4 ZNF483 CYSLTR1 PRR16 KLHDC8B CD83 CD5 FAM117B ZNF275 ANK2 FBXO45 ADM2 SPATA22 VSIG4 NPTX2 AFF3 ITGAM TULP4 ITGA4 RAB30 FBXO41 LBX2 SACS SLAMF9 KNTC1 RNF24 OSM BOD1L1 TTC39B MAGI2 PTAFR TRANK1 RBM12B IFI6 CCL13 ZNF100 TCHH RAD54L2 TMEM154 MPEG1 FCMR LY86 ZNF415 SLC37A2 FFAR4 MS4A2 TEK PTPRJ DENND1B PLSCR1 NCEH1 IGSF6 ZBTB20 IMPG2 GPX3 PCARE CASP10 FCHO2 OLIG2 IFI44 DDX60 TERT MAN1A2 TNFSF15 KRT80 SORL1 KCNJ2 EDA CTSE CCL24 EFCAB5 ADGRL3 AQP9 NEFL KAT6A FUT1 MX2 FCGR2B HSPH1 MUSK IL17REL FAM217B GNG2 HCK TM7SF3 KBTBD6 CASP12 CD109 P2RX7 MFSD2B C11orf42 S100A8 PLEKHM3 KDM5A CD48 INSYN2B DDX60L PSAP UBE2L6 SIRPA GPR35 BHLHE41 CEACAM8 DHDH PSAT1 ALDH1A3 PLEK LTF TASL PEG10 PYGL ATP8B4 TLR4 DOK3 NCKAP1L CD163 CBLN4 FGD4 ZNF169 IFIT2 BRIP1 SASH3 ITPR2 ERAP2 ADAR INPP4B SPTLC2 IL33R PRAP1 JCHAIN LIPM CENPI DGKH DOK2 CLEC4E SLC39A2 MAG RTP4 TMED8 MADCAM1 PLA2G2A TEKT5 SMIM2 HIPK2 DDI2 COX6A2 SH3PXD2A DCAF7 KCNG4 IQGAP2 LAIR1 NUFIP2 CDSN SIGLEC10 HERC5 JAK3 BMP6 GPR84 SLC25A53 CMPK2 NAV3 OLAH PLEKHH2 BTN3A1 ELAVL3 ARL15 ATP11B ATP1B2 IKZF3 LAT2 PLAC8 CCDC188 PTGS2 APOL6 BTBD8 CREB5 NTRK3 PREX2 ITPRIPL2 BRWD3 TAOK1 OPHN1 STAT5B TNFSF8 LRTM3 EDA2R SERTM2 CERS6 CADPS NLRC4 DUSP26 PNPLA3 UHMK1 HEATR1 TRIM6 UBXN7 GDPD2 PTPRC PLXDC2 ALOX5AP B3GNT5 TLR10 RNF150 GRB2 SLAMF7 TRIM66 CCL7 PLEKHA8 PRICKLE2 SLC16A8 CD68 TRAM2 CLEC4D ADAMTS6 LYPD5 TREML1 SELL CGAS PPARG VPS13D TLR8 ENTPD8 TREM1 SEMA3G RIMS4 HIP1 PRLR KLF7 TNFSF13B FPR2 PROX1 ZNF665 ATP6V0D2 NTRK2 ERCC4 P2RX2 PTAR1 TNKS CREB1 FGF2 SYT8 AMOTL1 KIAA0040 SFMBT2 RCBTB2 PLD6 SLC6A4 PAEP TRPM2 CRACR2A PARP14 HRH1 PHACTR2 TNFAIP6 PDE3A SEC14L5 FRMPD3 KIRREL2 PSTPIP2 DRC11L EGLN3 GLDN SERPINB9 BARX2 ARHGAP26 CSTA GID4 HECA NOD2 SIRPB2 CCL18 CLMP SMC2 OSMR SERPINB10 KIAA1671 LGR5 ABCC9 SBF2 CYBB CSF3R CHL1 ARB2A CCL8 CLEC7A BAZ2A RFX8 VDR SNX10 EYS ZBTB6 DAPP1 CRISP3 LDB2 STAT1 SCN8A PYGO1 ETNK1 CDV3 MTMR7 KIF14 PPP1R36 NFAT5 PRNP FCAR GATAD2B DTX3L LRRN4 GRIN2C AAK1 SLFN5 EEF2K GRAP2 PPY NRIP3 IFIT1 RC3H1 ADAMTS5 PGM2L1 CAPN11 ADAMTSL5 SLC16A10 ZBTB33 ABLIM1 FAM111A CLEC6A TMPPE SELPLG TDRD5 DIP2B KMT2D PPP1R12A LRRC14B NLRP12 CD93 HEPHL1 UNC5C RELT NPR3 PAK3 TSHZ2 COL17A1 PRKAR2B WDR76 ZNF117 CXCL10 BAZ1A INO80D ZNF24 SIDT1 IDO1 TNRC6A VGLL3 IRAK3 CD86 FYB1 KCNAB2 CAMK4 PATL2 SHISAL1 RLIM SORCS3 DSTYK JCAD PLSCR5 KMT2A LRP4 KNL1 PHOSPHO1 PLAAT4 TMX4 DIAPH2 GRPR ACOD1 GLP1R B2M GJB2 SLC23A1 MSR1 ATP10D CD28 BIRC3 CD300LF CXCR1 LCP1 ENAH TYMS TREML4 CTSS FGL2 ASXL2 RPL39L KIAA1549L GBP1 RALGPS2 PAG1 OAS2 BNC1 CD244 IL20RB CDK6 LNPEP P2RY12 GNB4 MX1 LCP2 CDC20B CD274 ZNFX1 IKZF2 BHMT LRRC55 LIPA KCNS1 SETBP1 PDGFRA CDC42SE1 CR2 LDHAL6A C1QL3 SLC7A7 PAQR9 S1PR1 NIPAL2 RRM2 OR52H1 KYNU STX17 PLA2G2F CYP3A5 DCLK1 ABCC3 CBL ATRN PGAP4 RIOK3 NRIP1 COL25A1 CD40LG H2BC18 SECTM1 MPO ANXA10 GM2A PAIP2B TCF23 LY96 CSF2RB TTK PLA2G7 PRTG NIPA1 ZNF805 PRKCB NRXN3 NFAM1 CCR5 GPR63 GTSF1 STRN NLRC3 XAF1 PANX1 MYBL1 OASL PKHD1L1 ARHGAP30 SP7 SOD2 SLCO2B1 RNF144A RARRES1 CD3G ROCK1 HUS1 SYTL3 PITPNC1 NHSL2 ATL3 CR1 USP37 C6 AIPL1 CLASP1 SIGLEC15 ADAM10 NPFFR1 OXER1 TMPRSS3 LIN52 TRPM8 MKI67 AK4 ZNF736 CCDC175 SLFN11 GAS7 SERPINE1 SVEP1 MS4A3 CEBPE ST8SIA6 NHS EMILIN2 ADARB1 NCF2 ATPSCKMT GLYATL1B CTSB GPR107 AKAP11 SLAMF8 MTDH MDN1 TRIM14 OPN1LW INHBA

Column: 13238_2020_740_MOESM2_ESM.xlsx-Muscle-Gene_Symbol
Caption: Supplementary material 2 (XLSX 1913 kb)
Genes (531): KBTBD13 MAPK4 CD177 HADHA ART5 LOXL4 SPATA22 HCRTR1 FAM240A LAMP5 MUC15 CCDC196 CD3G TKTL1 FDCSP MYH7B DDI2 SLC16A4 ABLIM2 RPS6KA5 APBB3 ISG15 PITX1 SNCA ZNF233 CCDC190 PCMTD2 PFKFB3 CATSPERQ CEP85L DEGS2 PTPRU S1PR4 MOB3B FYB2 PDE6G UBASH3A RNF150 IP6K3 RNF122 PLIN4 NRG1 PLAAT4 PIK3IP1 PAPPA2 KY KCNK12 PPDPFL USF3 KLHL24 KRTCAP3 CD3E BTNL9 PRRT3 GRIN2A CSMD3 TMEM63C KLHL11 IRAK2 ZBTB16 ZNF276 ADAMTS20 CPT1B MAPK13 STRIT1 UNC80 GFAP VWCE SLC43A1 MAP3K21 SP7 SSTR1 APOA1 DHRS2 UCKL1 FA2H CEP72 MAP3K15 POF1B SLC16A9 PRIMA1 SPIRE2 ICAM5 ALKAL2 ZNF878 ARPP21 OSGIN1 KCTD16 RETREG1 PTPRQ CBLN4 SIDT1 SPTBN5 SLC4A5 COL4A4 LGALS4 UBQLNL TBC1D4 SLC19A2 KLF11 TMEM91 NIPAL4 KCNJ3 HFM1 PYROXD2 RASSF10 PLCD3 PANX3 TTC36 PPM1L MPPED2 TOB2 JMJD7 MEIS1 HADHB SH3YL1 CD2 RAB15 MMP9 HOXA4 B3GNT5 GABRE PF4 APOL6 TRAF2 PRNP SPIDR AGBL3 JAK3 TESPA1 PLIN5 CCDC17 WSCD1 FGD4 MYL10 CPNE6 SLC10A6 PNLIPRP1 CASP5 VWA5A NEK10 KCND2 HDAC9 ZMAT4 CA3 GNAT3 BEST1 SCN3B PLAC8 MELTF FRMD1 CALB1 DNAH11 CAMK4 UBD TMT1A MAP3K14 CTXN3 NGFR PLD6 DDIT4L PAN2 MR1 PNPLA7 SFRP1 LFNG SLC22A3 SRSF12 CDH19 GTSF1 ENTPD3 RAMP1 ADGRG6 IMPA2 MARVELD2 PGAP4 TMEM45B FZD10 PDE7A CP SLC38A5 OCLN CD96 HLA-DPB1 SLC25A34 COL4A3 C7 SHCBP1 SYT14 LIPE ACKR1 ADM5 SLIT1 LEF1 JCHAIN CRB1 FBXO41 PLCXD3 BAIAP3 HCN1 KLHL33 CD36 COL27A1 TSPAN7 CAPN11 GPR17 ABCC4 FAM13C CHRNG REG1B PAEP BTNL8 ACE2 TP63 FZD9 DNLZ CD28 SBSPON RSRP1 MYRF LRFN5 RASGRF1 CGA SLAMF1 NKG7 COL21A1 ART1 CHRNA10 MSLN ADGRB2 LGR5 HOXA3 BDNF CDKN1A CPT1A DYTN ZNF7 ZNF169 ADAMTSL4 CRYGS ZSWIM5 CUX2 METTL21C ARHGEF37 HOXB8 PLPPR3 LRRC46 ACHE FAM184A NOXRED1 SLC2A1 LRTM1 KRT12 GALR2 PTGDR2 MED28 TFAP4 LY6K OGT UNC5A ERMAP SHCBP1L PIDD1 GDF5 BCL7A PARM1 HLA-DQA1 CXCR6 EYS DEUP1 ZSCAN4 PAQR5 VWA3B DGKB RHOU HTR2B SLC16A10 CCDC122 ULK1 WNT7B SCARF1 COL19A1 RBP5 TXNIP APOBEC3H DNAH1 FGFRL1 DMBT1 SLC43A2 BTBD8 CDH26 ACER2 SLC30A3 PCARE STYXL1 GPR68 GDA USP44 DDX4 CD48 CBX7 RHBDF2 DGLUCY MYH13 PDZRN3 CYP1B1 SLC14A1 NNAT SLC27A6 CCDC86 IL12RB1 ELF5 DOCK3 TMEM82 PRF1 MLYCD CNIH3 PSME4 ZNF222 RPRM PPFIBP2 FOXD3 DDX25 NTRK3 CRTAC1 HERC5 RHOXF1 PRR32 GIPC2 CALCOCO1 IGFN1 WDR5B C3 RASSF6 ANGPTL4 GZMK DENND2D TECRL CAVIN4 EGLN3 CCSER1 IKZF3 CECR2 ASF1B FAM227B RIPOR3 CPB1 PNRC1 TMEM255A BCL2L11 STRIP2 CHP2 NAMPT ROBO3 NHLH2 RBFOX1 GDNF GZMB INSYN2A EPHB1 MTMR7 SRRM2 CHRNA9 TMEM200A OCIAD2 ENPP3 CNGB1 WDR97 RIMS3 HSF4 FOXC2 OR10AD1 DNAH6 ITGA2B ETV7 PRR36 FAM9B GPR61 PAPPA CFD S100A1 RORC HLA-DRB1 SPMIP8 GOLGA7B MALRD1 GDPD2 SNCB YPEL3 GRHL1 SLC25A48 SLAMF6 CCDC188 RERGL EGF EDA2R TNFSF14 GNG4 RYR2 HSH2D ST18 MAL KLF10 CCN5 CX3CR1 ANKRD31 FBXO32 KCNJ16 C1QTNF12 IFITM1 NXNL2 CPAMD8 NIPAL1 AMH CXCL14 DSCAML1 DACT2 ARHGAP36 GIGYF1 SLC38A4 PPP1R1B FOXO3 CATSPERB CXorf65 PHYHD1 FBXO48 COL23A1 CASQ2 USP54 ZNF483 CYP4B1 CLDN1 IGSF22 ASB4 TIMP4 CRYGN TRNP1 COL4A6 PLAAT2 ZCWPW2 LRRC53 PDZK1IP1 VXN LCTL TRHDE STPG3 SLC22A2 MYRIP PSD2 CLEC2D NOXA1 GRB7 CSF3R ALDH3A1 CREBRF FRMPD1 ASXL3 SIM1 LPIN1 OASL LLGL2 ZBP1 ZNF154 NAV2 TSC22D1 DCAF16 LCN15 WNT16 ADGRF3 SPHKAP FGF4 OPLAH CHI3L1 N4BP2L1 AP3B2 SCNN1A CXCL9 GADD45A TTLL10 IRS2 CYP1A1 FBXL4 GAB1 LAMA1 SCUBE1 LAMC2 FMN1 BEND2 P2RX3 GRIA2 EPHA7 PYGL FZD3 MAP3K7CL SORBS1 GJB2 LINGO2 CAT CXADR ABCC5 NRK SERPINB12 BBC3 PM20D2 CCL19 SDR16C5 CIMAP1A SESN1 CFAP43 CCL5 KCNK4 TMEM151B PLA2G2A LAT FST NPY2R RNPC3 KIAA0408 GALNT15 PCDH10 GFRA3 CRYGB ITGB4 ATP1B4 MCHR2 LIFR FOXO1 OGA PTER SOX15 HIF3A

Column: 13238_2020_740_MOESM2_ESM.xlsx-Muscle-Gene
Caption: Supplementary material 2 (XLSX 1913 kb)
Genes (516): ZNF878 CRB1 MED28 GIGYF1 LOXL4 CHRNA10 HERC5 PITX1 NKG7 COL23A1 ALKAL2 DGKB S100A1 MPPED2 JAK3 PLAAT2 APOBEC3H CCDC190 BEST1 NPY2R CYP1B1 MOB3B DMBT1 RASSF6 ARPP21 RPS6KA5 MAL DDX4 MCHR2 LRFN5 GJB2 WDR97 FST CPT1B SBSPON PSME4 SSTR1 HCRTR1 PLIN5 EPHB1 ZSCAN4 BTBD8 MYRF INSYN2A ZSWIM5 FBXL4 MAP3K7CL FAM9B CD48 SLC4A5 DHRS2 RHBDF2 CBLN4 CYP4B1 SCN3B CHRNA9 RBFOX1 KY RERGL OSGIN1 COL4A3 TFAP4 FBXO32 SFRP1 ABLIM2 MAPK4 PHYHD1 PLIN4 ADGRB2 CD3E GPR68 SNCA ABCC4 KCNK4 CUX2 WSCD1 ROBO3 ZNF772 PLCXD3 ABCC5 HOXA4 GIPC2 ST18 RBP5 GRIN2A PSD2 SLC16A9 TMT1A ASXL3 HSH2D DACT2 USP54 SLIT1 IRS2 SLC2A1 ZMAT4 FOXC2 ITGB4 EPHA7 DDX25 RASSF10 STYXL1 GRB7 CATSPERB SPMIP8 VXN TRNP1 DOCK3 ZBTB16 GDPD2 STPG3 NGFR DENND2D TBC1D4 CCSER1 IGFN1 LAMP5 ZNF154 ZNF7 PPFIBP2 DNLZ CEP85L PLD6 FZD10 RAB15 COL27A1 NAV2 UNC80 TXNIP KRT12 MMP9 COL19A1 SOX15 CD28 NTRK3 RNF150 MARVELD2 GPR17 UBASH3A SP7 FBXO48 HSF4 MAP3K15 TP63 CDH26 CXCR6 GADD45A ZNF276 DNAH11 OR10AD1 CFAP43 CRYGS CNGB1 LIFR PPP1R1B DDIT4L CGA GDNF DGLUCY LAMC2 ACE2 KLF10 PIK3IP1 SLAMF1 RAMP1 SH3YL1 TESPA1 C3 RASGRF1 TTLL10 SPTBN5 CD36 CCL19 SLC10A6 ULK1 CAVIN4 AGBL3 PCARE APOA1 VWA5A JCHAIN RIPOR3 CP ACKR1 PDZK1IP1 ACER2 CNIH3 ZNF169 COL21A1 KLHL11 BTNL9 C1QTNF12 MAP3K14 ENTPD3 IL12RB1 HOXB8 FOXD3 FMN1 CD96 SLC38A5 ADM5 POF1B CTXN3 LGR5 GALR2 VWA3B LPIN1 WNT7B PTER CCL5 IP6K3 BBC3 NNAT SLC14A1 GRHL1 APOL6 GZMB TSC22D1 KCNJ16 KIAA0408 TSPAN7 C4orf36 GAB1 FGD4 IKZF3 TNFSF14 GPR61 ICAM5 ENPP3 ZBP1 APBB3 COL4A4 ITGA2B KCTD16 HCN1 FGFRL1 CCDC86 SLC16A10 SIDT1 FYB2 FZD3 PDE7A P2RX3 MTMR7 TTC36 SLC22A3 ARHGAP36 PM20D2 FAM184A PCMTD2 NOXRED1 LAT ADAMTS20 ANGPTL4 FDCSP IGSF22 IMPA2 SLC43A1 SLC38A4 PYROXD2 PRF1 NRG1 OCIAD2 LGALS4 GNG4 CAPN11 SLC25A34 FRMD1 BEND2 HIF3A PNRC1 CRTAC1 HLA-DPB1 CCDC188 KLHL33 RORC MYRIP PLAAT4 UNC5A CECR2 CAMK4 EYS TMEM200A ALDH3A1 CHRNG LLGL2 HOXA3 RHOU BAIAP3 CLEC2D LAMA1 GOLGA7B MAP3K21 SPIDR CPNE6 N4BP2L1 EGLN3 BCL2L11 MYH13 SHCBP1L MR1 USF3 KLHL24 ACHE RPRM GFRA3 BTNL8 SLC30A3 TKTL1 UBQLNL CDH19 NEK10 SYT14 CATSPERQ ERMAP PNLIPRP1 AP3B2 TOB2 PLPPR3 CSMD3 WNT16 LCTL ADGRG6 KBTBD13 CHI3L1 PLCD3 CPB1 SPATA22 RHOXF1 MAPK13 AMH ADAMTSL4 CRYGN CSF3R CASQ2 SLC22A2 PTPRU DSCAML1 PAN2 ART1 PRR32 FOXO1 CD3G TIMP4 ANKRD31 PARM1 PLA2G2A RETREG1 B3GNT5 SPHKAP SLC16A4 CPT1A NOXA1 SIM1 CRYGB CDKN1A PF4 S1PR4 CA3 DNAH6 RSRP1 MUC15 OGA PIDD1 CHAF1B PYGL KCNK12 KLF11 LFNG FGF4 NRK FAM240A DEUP1 HDAC9 BDNF PDZRN3 OASL CCDC122 MYH7B SORBS1 MLYCD CBX7 KCNJ3 ASB4 MSLN RNF122 CASP5 GFAP GABRE MYL10 CALB1 FAM13C ZNF222 GRIA2 GDF5 LEF1 FZD9 GNAT3 SESN1 CALCOCO1 CD2 CCDC196 FA2H ADGRF3 SERPINB12 TMEM45B VWCE C7 MALRD1 NAMPT LIPE NIPAL4 PRIMA1 PAQR5 CREBRF NXNL2 ETV7 PGAP4 CX3CR1 OCLN SPIRE2 DEGS2 STRIP2 LY6K CLDN1 GALNT15 METTL21C ARHGEF37 COL4A6 NIPAL1 PDE6G RNPC3 FOXO3 LRRC46 ATP1B4 PPDPFL FAM227B PRNP PRR36 CCDC17 SCARF1 SRSF12 CAT NHLH2 USP44 HTR2B CPAMD8 DDI2 SCNN1A BCL7A LCN15 ART5 SNCB PRRT3 ASF1B TMEM255A FRMPD1 TMEM272 PAPPA2 WDR5B PLAC8 UCKL1 MELTF OPLAH DYTN IRAK2 CIMAP1A CFD CXCL9 RYR2 TMEM151B HFM1 KRTCAP3 CYP1A1 OGT TMEM82 GZMK SLC27A6 PAPPA PTGDR2 PAEP CEP72 LRTM1 EDA2R GTSF1 PCDH10 SCUBE1 CXorf65 JMJD7 SLC19A2 TECRL TRHDE SLC43A2 FBXO41 PFKFB3 PNPLA7 ZNF233 UBD TMEM63C GDA SDR16C5 HADHA ELF5 SLAMF6 REG1B L3MBTL1 DCAF16 CCN5 PTPRQ EGF KCND2 TRAF2 ZNF483 MEIS1 CXCL14 PPM1L

Column: 13238_2020_740_MOESM2_ESM.xlsx-Kidney-Gene_Symbol
Caption: Supplementary material 2 (XLSX 1913 kb)
Genes (805): CPNE7 HDC IGF2BP3 USP36 MUC6 SCUBE1 HAS1 PIGZ HSD3B2 LRRC2 MTMR7 MYH6 AMHR2 ABCC3 SIMC1 RALYL PHF21B SLC28A2 PCSK1 MYOC CHST8 CA5A ZSCAN10 CATSPERQ IL23R NNAT MORC1 FREM3 NAP1L5 SERPINA4 CFD TSKS VWA5B2 ATP4A INSYN2A CARD9 SLC13A5 FDXR DGAT2 ORC1 SNAP91 RUNDC3A DGKK PITX2 ADCYAP1R1 UCHL1 ZCCHC12 GUCY2D H2AC7 RSKR EFHB THEM5 BEGAIN RASGEF1A UNC79 CD209 APOE CACNB1 GNG4 NEGR1 HMCN1 CBLN3 CATSPERT GPHA2 ADGRF3 SLC25A18 CAMK2N2 KCNN2 PITPNM3 ANKS1B CELF4 PTPRN2 AJM1 SULT1E1 KCNH7 PDZD7 B3GAT1 ZDHHC22 ITPKA SLC7A11 TOMM6 SCN8A MCF2L2 NR0B2 SPATA18 FABP4 SEZ6L2 INKA2 ALOX15B CADM3 ARK2C SLC1A3 F7 PCYT1B LGALS4 TGFBR3L ERMAP GRIN2C CIMAP1A CBX4 SLC14A1 CAPN13 PRKAR2B CBS SRMS GPC2 MYH4 GALNT9 UCMA DIRAS2 B3GNT4 PRPH CHD5 TSPYL2 TSGA10IP C1QTNF4 DKK1 CPLX2 GSTM3 SEC14L5 STX1B ERN1 THPO TCEAL7 MASP1 HTR1E CHRNA2 TDRD15 IL22RA1 TMEM102 FOSL1 HMGCS2 SLCO5A1 AXDND1 SPMAP2 CPB1 NRIP3 ATRNL1 TMEM233 CSMD2 TEKT5 HAP1 LIN28B DES TCAF1 NTN5 ADARB2 WNT7B MLNR LEPR FTCD GABRP PPM1E ZNF331 JMJD6 SPINT3 PLCH2 TFR2 LONRF2 FOXF2 GTSF1 SMPD3 AADAC PAEP CXCR1 LRRC15 ATP2B4 CHGB SLC9C1 CADM2 CHST1 ARMCX4 TMEM145 CABP7 LRRC3 DEUP1 ENTPD2 SEZ6 RET FAIM2 C11orf65 UNC13D VNN1 CA10 DLGAP1 HIF3A KSR1 CASKIN1 CBARP SLC51A CCND3 ATP8A2 RBM44 APOA1 RLN3 HAPLN4 PHACTR2 LYZL6 SPAG4 RPH3AL LRRC74A SEPTIN12 DCT LYSMD2 CEP295NL SH2D5 SLC22A14 ASIC4 PTPRR PFKFB1 CHODL KLHDC8A ABHD15 TBX3 NPPC PON3 WNT5A CALN1 FGF21 TTLL10 SOST NXPH4 LY6K PLIN1 ZNF169 BMERB1 DGKG CACNB2 GNAT3 WNT4 B3GNT7 EPS8L3 APOA5 NSG2 CTNNA2 B3GNT3 MPIG6B OBSL1 MANEAL SFTPB DMD TMEM163 SYP H2BC17 ADAM18 KCNJ5 PLPPR3 SLC25A34 SV2C SYT13 OPRL1 ZNF711 MFRP LRTM1 TMEM198 SLC7A1 CDK3 CCL1 DLX4 PTPRN SNAP25 SYT4 CAPN11 CNTN1 COLEC10 CRTAM CLSTN3 CCL13 MROH6 LRRC4 PLD6 C17orf107 CIDEA IGSF10 SSTR2 C14orf180 ALX1 TMEM89 FOLH1 MYLK3 NR4A3 JAZF1 APOBEC1 INHBB C2CD2 PDIA5 GAP43 MFSD2B SEC14L3 H2BC18 CEP126 XG WNT11 MEOX1 KIF5A TSPAN18 ELAVL4 KHDRBS2 FGF22 TMEM52 EPSTI1 HS6ST3 ODAD2 TMEM108 LIN28A CD68 CCNP RXRG TMEM130 TMEM132C FETUB C1QL3 DNAH6 CSF3R CCDC3 MEGF11 PRAM1 USH1G VSTM2L RAB39B FAM163A SHC4 TNR DUSP26 CYP3A4 PENK SULT1B1 TH ADGRD1 GSTA3 SLC1A2 GSTM5 PTPN5 DUSP29 TAF1C HPSE2 CLVS2 CTNND2 C18orf54 JCAD WNK2 BTNL9 SIRAL2 LHX6 DDR2 CD163 SHC3 DSCAML1 BCO2 DNAH17 SEPTIN6 BPIFB4 HSDL2 MAP3K15 GPR17 SHISAL1 RORB TAFA4 CHAD CES1 DYNC1I1 DCLK1 FRMD5 SPMIP11 RTBDN PITX3 COCH CYP27A1 PNMA6A ZAR1 FAM178B GAL UNC5C ST8SIA1 AFF2 GGN LRRC59 KCNK5 MIS18A ADGRA1 SCARB1 MAJIN HSF4 AARD SMIM17 ERICH6B ZNF75D NPY VEGFD NALCN INHA UNC80 LY96 KNDC1 ME1 FADS3 UCP3 NKD1 TNNI2 USP35 CCNA1 CARTPT ITIH1 KCNK9 DDX4 GPR158 SCG5 GRIA2 ST6GALNAC1 SLC7A14 LKAAEAR1 NKAIN1 TMEM151A PCSK4 CORIN FAM124B ZCWPW1 LMAN1L RIMS1 FCAR GRM5 STAR NR5A2 GCKR KCNG3 PABPC5 ST6GALNAC5 GPR19 TMEM266 ZFR2 HLA-DQA1 GML CHGA PABIR3 UNC5CL SCD5 DUOX1 TMEM229A GJC2 CA6 PPEF1 PARVB ARHGEF6 AGER FCER1G NRG4 HTR5A F13A1 TM7SF2 CHRNB2 UGT2B4 PEG3 SYN2 LAG3 SDS LRRC4B ADIG CCDC170 NCAM2 IGF2BP1 LHFPL4 CYP17A1 SST HOPX VSNL1 PPBP INS LRRC18 BAIAP3 SPATA22 PDE2A HCRTR1 C11orf42 KLHL4 CD80 WNT6 HSD3B1 ST3GAL5 DBH BTD SOX15 CCDC136 ART1 GPR3 ACBD4 CASP12 AVPI1 PLIN3 TM4SF5 CARMIL3 PRRG3 AP3B2 UNC5A CPAMD8 CFAP100 ESR2 SPRED3 CDH18 NEU4 CHRNA3 CAPN12 GDF6 TESMIN SNTG1 HPX ASB5 CCL16 MYF5 CACNA1H SPEG GABBR1 FADS1 TCEAL5 GATA6 PZP HAL MYT1 VNN2 ARHGAP36 ATF5 SLC7A4 SLC35D3 CNGA3 TCERG1L ISL1 SCG3 MPP3 CHRNA10 TAGLN3 RASAL1 PTHLH SVOP ADAMTSL4 STEAP4 SRCIN1 CAPN3 SMC1B IL20RB UPK3A PLPPR2 MYH15 PCARE ASPHD1 COL17A1 ARRB2 CPO INSM1 ARC SCN3B LRRC52 KCNH4 GRXCR2 CYP3A5 SCN3A DNAH11 ZDHHC19 BIRC7 DOCK3 PHOX2B APOC3 VWA2 FADS2 ADGRF4 CIDEC WDR86 WNT7A GRM7 NCAM1 ELAVL3 CXCL8 LILRB5 KCNK2 CFAP73 RAB40A CD177 ST6GALNAC2 CELF3 SYT5 EBF3 SLC30A2 SLC8A2 VIP ACHE LRRC38 GALNT15 DPP10 SULT2A1 ARHGAP20 HCN2 SHH TNNI3 SOAT1 SLC9B1 GLT1D1 PLXNB3 CPLX1 GCSAML NR4A1 RAB3B MRC1 ADAD2 PLG DQX1 NTN3 NYAP1 ASTN1 WDR88 PLA2G1B MSI1 CRB1 NR5A1 VILL GLRB SNX31 ELOVL3 PCBP3 CNPY1 SPOCK3 SYT8 GDAP1L1 TULP2 CREB3L3 LDLR RASGRP2 GRIK4 MADCAM1 CCDC175 CELSR3 HPSE ADRB3 KCNAB3 ST18 GCK DLEC1 ATCAY FGFR3 DNAJB1 SLC10A4 SLC18A1 G0S2 SLC35G2 ARHGDIG CCN3 MAB21L2 ZNF536 GPR82 ATP8B3 DNAAF1 ASPH UCP1 CYP3A43 PYGM DIRAS1 TMEM179 MYMK FDX1 SLC30A8 SLC6A9 TRIM66 PAPSS2 VWDE PYY HHATL WHRN SLCO6A1 GABRQ NDRG4 TPRG1 HSD17B2 FAM163B DGKA DGKI SECTM1 CYP11A1 BTNL8 NIPAL2 APBA2 SLC29A4 AIRE ADAMTS6 LOXL4 ZNF703 ITGA2B LMTK1 LY6G6C PDE6G PKHD1L1 KLB SOAT2 HSD17B6 NFE2 KBTBD13 REEP6 GADL1 NEIL2 CYP26A1 OR10AD1 MT3 ATP2B3 TSPO2 IGSF1 DLG4 ROBO1 INHBE AMH LHB MAST1 GOLGA7B SHCBP1 MINAR1 FRRS1L PLAGL1 TLX2 TUBB3 TSHZ2 MAMDC4 TAF4B CYP11B1 TOX2 LIPE PRRT1 PATL2 ADAMTS13 PDIA2 FITM1 P2RX3 CACNA1B FOS EEF1A2 CHRNB4 GREM2 KRT80 ZDBF2 STK31 CBLIF CHRNA5 MGARP GPAT2 ANKRD29 EPHX1 HTR4 TRAF5 FAM162B PRLHR PRSS21 KIRREL3 UHRF1 DLK1 PF4 MRAP ASB4 TMEM100 HES2 APOB FAM221B ZNF541 ZFP92 TPPP2 FAM124A HTR3A GRK5 EML6 ABCA6 LSP1 WSCD1 FNDC4 ADM5 CPT1B EPHA8 ZNF521 HAND2 TIMD4 DNAJC5B CNNM1 ADIPOQ GRIN1 ABCA4 PLEKHG4 ENO2 CCDC159 RIMBP2 NPFFR2 CNIH2 CNGB3 CHN1 RTL1 AGPAT4 SPSB4 C16orf78 ANGPTL4 PEG10 IGDCC4 WNT2 EP400 NR4A2 ABCB11 CYP21A2 SPAG17 AKR1B1 KCNC2 APOBEC3C GPR135 CCDC62 EBF2 UMODL1
